Paper: PMC7772782
Source: Rummagene, which extracts columns of genes from supplementary tables. Genes are given as human symbols even where the study used another organism, and not in the table's order.

Column: LSA-2020-00825_TableS1.xls-Suppl_Table_S1-Gene_ID
Genes (963): DMTF1, ZDHHC6, KDM4C, NMRK1, MPPE1, AKT1, ZFYVE19, KIF13A, GALNS, TARDBP, SH3GLB2, HMGB1, ROBO1, AP1G2, SYNGR2, ENTPD6, FAHD2A, IQCB1, RALY, METTL13, ELAVL4, TP53INP1, LRRC63, MYBL1, FBH1, FBXO32, RGL2, KIAA1586, CIB2, TRAPPC9, XPNPEP3, L3MBTL2, POMT2, FKBP7, CEP41, GBA2, DDX11, NLE1, CHD1L, TRAPPC2, CDKL3, SLC26A11, ALDH4A1, ERC1, KTN1, KCTD17, SLC1A1, NPHP4, MBNL1, GREB1, IQCK, ZNF559, PRR3, DPCD, FGFR1OP2, ZNF134, ACAD10, AXIN1, FN1, CEP43, RNF8, NT5C2, OSBPL9, OCIAD2, TASOR2, PPOX, AP1S2, ZFAND4, DAPL1, EIF4A2, DNMT3B, POFUT2, MEAF6, RTTN, MCRS1, ANO5, SPAG9, HPS4, POLR2E, AMDHD2, RHOT1, MED16, DDX31, TPGS2, MVK, CAPRIN2, MYO7A, PPP6R2, FNBP4, KIAA0319, MCRIP2, KIAA1191, NSMF, CACNA1G, SFSWAP, DAPK1, ARHGAP17, PROSER3, OSBP2, ZNF606, IRF1, BRD8, NISCH, ZNF530, BANP, ASCC2, ACAA1, PTPRK, TSEN15, FNTB, C1RL, IL17RA, COL27A1, ATP5MK, BOK, GGCT, ARFRP1, GALNT14, HMMR, CFAP410, ZNF93, PHF3, GUK1, ZNF611, CACNB1, LRP8, ESPN, PYCR1, GPR137C, ASXL1, THUMPD2, MTMR14, PWWP3A, RGS7, SLC39A5, ZNF74, ARHGEF12, TRO, SIDT2, METTL25B, PRKX, ELMOD3, ANKRD11, CIRBP, SLC35F6, CIZ1, CRYZ, EIF2AK2, NOL8, UROS, REPS1, PAK4, ZNF584, TRPM2, SNTG2, ZKSCAN7, ERBB2, DHRS13, SPOUT1, NHLRC3, STRA6, INTS14, SLC2A6, VDAC3, MATCAP1, ATP5MJ, FLNB, MYL6, STARD10, WDFY3, VEZT, ACTR1A, SUGP2, GALE, TRIT1, FDPS, TRIP11, PPP1R1A, ADGRG2, PLOD2, DCP1A, ZNF334, KRABD4, IAH1, EXOSC1, CD200, CDK2, CCNT1, PEX19, NMNAT3, ZNF91, APH1A, SLC7A2, TAF1D, ZDHHC7, C21orf58, NAXD, SHROOM2, ACYP1, DNAJA3, NBEAL2, CHTF8, DLST, BRSK2, KANSL3, RBM6, THYN1, AHDC1, GLS, TOP6BL, RDM1, DERL2, TMEM145, TSPAN32, ENDOV, BRF1, ACSL3, OGDHL, GATB, TP53BP1, ZNF263, QTMAN, PARP4, ASPH, SLC25A29, DDC, DBT, GLMP, ITGB3BP, KATNIP, SIPA1L1, MEGF8, PCBP2, APEH, NRXN1, UBXN11, RAB11FIP4, SUCLG2, SEC16A, PABPC4, TBL1XR1, UQCC1, CCDC125, CSAG1, ABI2, RAB34, NSUN4, LRRC36, POC1A, RIMS2, TANK, ARFGAP2, PUM2, RPUSD1, CEACAM1, RDH11, CENPO, ZNF789, SLC29A2, CENPV, CLCC1, MGST3, SLC22A4, MTHFSD, METTL6, CCDC150, DOCK9, PWWP2A, LINS1, DIP2B, CHRM3, PTH2R, SMAD4, PRDX5, PLSCR3, PARL, CASR, SLC25A19, MANEAL, TOP3B, ZNF326, NQO2, PIGN, RALGAPA1, STRADA, CEP164, ATG16L2, KDSR, MICAL3, FAM120C, TEX261, IQGAP3, NINL, SYNE2, SCPEP1, ZNF518A, SDR39U1, C4orf33, NRXN2, SMC5, SERP2, CACFD1, ATG13, SPATS2L, LRRFIP2, ARL14EP, AKR1A1, PUM1, R3HDM4, STX16, PLK4, EDIL3, HSD17B14, ABCC6, ISOC2, SLC35G1, HEXD, EDC3, EXOSC3, DAGLA, EXOSC8, ZKSCAN3, ZNF207, PAM, FOXN3, SCAP, CD44, UAP1L1, ELOC, TNRC6A, DDR1, SLC7A9, UBP1, YY1AP1, ATP11A, ZNF567, MFGE8, MAGOH, SH3BP1, SMC4, SKA2, SLMAP, NDST1, DPY19L2, CENPE, POLM, MPRIP, AIFM2, SYCE2, RNASEH2B, RWDD1, MRPS15, TUSC3, CLCN3, PM20D1, CCDC24, AFTPH, NRSN2, ZGRF1, CDHR5, HAP1, MGAM, TBC1D25, DIP2A, THTPA, SEZ6L, C5orf63, CACNA2D1, ZHX1, ZNF506, AKR1E2, UNK, VRK3, MRPS6, MARK2, PLXNB2, ZNF618, OCEL1, IRF3, CCP110, NAGK, CIDEB, PPIE, TNFRSF11A, PAQR6, BCAR1, LIMK2, RHOQ, GPD1L, SECISBP2, USP40, BAG6, OGFOD3, OAZ3, USP4, FAM111A, FIS1, NAP1L4, TUBD1, FTCD, NSD2, NFKBIE, GK, DMXL1, EAF2, THAP8, SLC35D4, PIK3IP1, DCAF16, PLEKHA5, RAB17, PCNT, SYNE4, TM7SF3, DNAJC4, SEMA6C, KDM6A, AP4B1, KIFC3, LRRC23, ITGB1BP1, SLC41A3, RAB25, ZNF783, MAST4, TUBGCP6, ANLN, PQBP1, TMEM120A, SLC35E2B, AGFG2, WASF1, MFSD12, ABLIM2, NPIPA1, UCHL5, AP3B2, SYDE1, PTPRN2, STAMBP, EPB41, PRPF3, RPUSD3, FAM76B, ABHD2, CDC42BPA, INO80C, MGA, BID, TRIM26, LMO7, ZNF142, FCGRT, NFIX, DCTN1, MAIP1, RANBP17, EDEM2, REXO1, LTBP4, MED31, LRRC27, ZNF655, GFM2, PIGO, ZNF33B, MYH14, LETMD1, ALOX5, GATAD2A, DLG1, DHX35, MGAT5B, PTPN23, DONSON, SLC46A1, NUMB, KCNH6, ATG7, LIPE, SPAG16, ZNF875, RNF38, CEP162, DNM1L, MNMIP1, CFC1, ARHGAP18, ZDHHC16, PPIL3, RAB36, MARCHF7, OSBPL7, PBX3, WIZ, GIPR, BIN1, CREM, CENPU, DCAF17, MBD1, ZNF266, NDUFC1, RHBDL3, CCDC28B, STARD4, ENTREP3, CCM2L, LENG8, RNF185, PFKM, TRMT10B, TCTN1, SERPINB6, FASTKD4, SPRED2, NIPA2, PCK2, CTNND1, EPB41L1, GGA1, RNF34, RPAP3, SLC10A7, COQ9, ATP6V0A1, FLAD1, MYO9A, CCDC50, VEGFB, SHISAL2B, ENOPH1, PLSCR1, NCOR2, POLL, TAF1C, MICU3, ANKS3, RNLS, IFNAR2-IL10RB, HDHD2, HDAC11, HMGN1, ARHGEF39, MAP3K7, DEF8, RPRD2, PDE6D, PYM1, SLC30A6, ST3GAL6, NADSYN1, COX20, MICAL1, SLC30A8, ADGRL2, ZNF516, BICDL1, AFG1L, ZNF76, AGPAT2, HIKESHI, HJURP, CHID1, CENPS-CORT, IRF6, PTPMT1, AFMID, WDR90, CPT1C, GGCX, DDHD1, FLOT2, ZNF823, TAF1, BMAL1, WHR1, WDR27, PELI3, ADCK1, C20orf96, TUBB6, BRPF3, DCLRE1B, RHPN1, SHMT1, OSCP1, LSM14A, ARHGEF2, EXOSC2, PIKFYVE, BCS1L, PDCD2L, LIAS, SYP, ALG2, PRRG2, ZNF850, ING4, ITIH1, TMPO, PRRC2C, PBX1, DNM1, MCOLN3, VAV2, TMEM25, BTN2A1, ADNP, GPRC5C, CYRIB, EXOC7, ZNF883, ATG9A, PML, SLC16A2, TMEM219, OPTN, RBIS, GABBR1, MYBBP1A, IFT122, EIF3K, CSPP1, PHKA2, IFNLR1, SNX16, EPS15L1, SNAPC5, HROB, PIF1, OCA2, SLFN13, COL22A1, METTL26, MACROH2A1, CRTC1, CELF4, GAL3ST1, ARHGAP10, ARHGAP12, OSBPL8, RRBP1, LEPROT, DMAC2, INO80E, UBE2Q2, AAMDC, NDUFS1, AVL9, NUP58, ANKRD6, ETV4, SPIN3, SGCE, PITPNB, MFF, SCAMP3, MGRN1, R3HDM2, HNRNPAB, TECPR2, CAMTA2, SLC29A1, MRS2, BCAT2, ABHD16A, NCOA7, EPN2, ASPHD1, MYO3A, CMTM7, PTPRN, SEPTIN2, TRIM46, REXO5, SS18, DOCK7, STOML1, RAP1GAP, USP37, AOPEP, ZNF692, FKBP14, WARS1, INSR, AGAP3, PLPP1, POMZP3, HNRNPA2B1, POMT1, CADM1, ENKD1, AKIP1, TUT7, ANKRD53, TMC4, CDC42BPB, KIF21A, CAPN15, TBC1D14, PPIP5K2, SYNJ1, ZFYVE27, PPM1K, LSM14B, USP34, FANCB, DTNBP1, ANK1, MCFD2, SPATA20, DUSP16, NAB1, ZIK1, VPS53, DNM2, MPI, RPL7L1, TMEM218, ATP13A2, SH3YL1, UBN1, PRKCD, NUMBL, CACNA1C, TDRD5, PHLDB1, SEZ6L2, RSRP1, KAT6B, DPH7, ST18, EXOC1, VLDLR, LUC7L, RFC2, PLEKHA6, PTER, RASA4, FER1L5, GIT2, TMEM120B, SLAIN1, SAMD3, TEPSIN, MARK3, HFM1, MINDY1, DUS4L, CHDH, MRPL9, TOM1L2, LCORL, MMAB, CRIM1, SLC25A23, MARCHF2, FIGN, PICALM, GPC2, ADH6, SORBS2, FAM13B, SLC3A2, GAK, LIN7B, GIT1, CSTPP1, SMARCC2, TMCO4, MON1A, TMEM175, SRSF6, CEP44, INIP, CENPK, DROSHA, TPM1, DTX3, ELOVL7, NAB2, ARHGEF40, GCLC, TPD52, ENPP2, IKBKB, SMARCA1, PTK2, CDH16, SPEG, LRRCC1, TNKS, CTBP2, MAP4K4, SREBF2, PRUNE1, PBRM1, ADCY8, YIF1A, WNK1, HSD11B1L, HEMK2, DNASE1L1, NOLC1, NAT1, ICMT, SCARB1, DENND2B, PC, RHBDD1, BACE1, SIX4, ZCWPW1, NIPA1, HMGN5, RNPEP, DENND6A, SDSL, CHPT1, MOCS1, TTLL3, BTBD3, TMEM79, RERE, NNAT, ECHDC2, FRMD8, PPP4R3B, TSLIG1, SF1, ZNF641, IRAK4, MINK1, NT5E, TTLL5, RWDD3, SYNRG, CTNND2, QTRT2, LRSAM1, CASK, SETD5, STAP2, ZNF267, CTPS1, CYB561D1, SETDB2, POLI, CRELD1, ESAM, BABAM2, GOLGA8B, EDA, KHK, ZNF195, DTNB, SLCO5A1, CAMSAP3, GPR143, TERF1, KCTD3, ATL1, MYT1, SRSF4, CCDC85C, FGGY, ACSF3, CES4A, NFE2L1, JAKMIP1, DRG2, SLC8B1, CD6, NPC1L1, SAC3D1, RTN2, LCA5L, LOC112694756, RNF144A, PLA2G12A, MPND, UBE2J2, CARD8, HIRIP3, PHACTR4, EED, OGG1, NCKAP1, DGUOK, RPS9, ILDR1, TMEM106C, ZNF34, PHYKPL, BICRA, TANGO2, C1orf52, AKAP17A, EMC1, SIGIRR, NARF, CNOT8, MAPK3, CTC1, PNISR, TMUB2, PILRB, CREB1, PDHA1, SCMH1, TMEM268, TMEM116, PPHLN1, DENND1A, HESX1, HARS2, HGD, STRN3, SLC37A1, LTBR, ILDR2, HAL, EPS8L3, ZNF519, MXRA7, ERBIN, KIF19, ZNF264, RESF1, PCBP3, CFAP68, DNAJC27, GAS2L3, RASGRF1, NHERF4, LARP1B, SGSM3, ITPRIPL1, MED30, CAMTA1, EPB41L3, ACIN1, POLR1A, DEPDC5, PLAGL1, TMEM44, MYO19, TCEA3, RFC1, TBCEL, ZNF44, RUSF1, SLX4IP, TMEM126B, PLD3, NAPG, HM13, AKAP9, KLHL12, TRAF3, CAND2, POLDIP3

Column: LSA-2020-00825_TableS1.xls-Suppl_Table_S1-Gene_Symbol
Genes (959): EIF4A2, NOL8, MANEAL, BABAM2, USP37, ARHGAP10, ABCC6, XPNPEP3, SYDE1, CASK, VLDLR, RPUSD1, PLK4, CPT1C, GAL3ST1, OPTN, CLCN3, ZNF823, POC1A, PRRG2, STAMBP, SGCE, SNAPC5, ZNF567, CCDC125, ACSL3, NOLC1, NQO2, MAST4, ZFYVE27, RTTN, CES4A, IQCB1, EDC3, ZNF195, GGA1, BANP, NAB1, FOXN3, MRPS6, SEC16A, MAP3K7, DCLRE1B, TNRC6A, TMEM268, ZNF33B, ITGB1BP1, NT5C2, USP4, HDHD2, HEXD, TTLL5, TPD52, ARHGAP18, DONSON, KANSL3, PDHA1, SYNE4, FN1, ADH6, ACIN1, EPN2, KCTD17, LRRC27, ZNF618, ZNF530, SNX16, PPIL3, MYO7A, WDFY3, GIPR, MNMIP1, PCBP2, AP1S2, RPRD2, SDR39U1, SMC5, DNM1, MYBBP1A, AP4B1, KRABD4, DOCK9, ANK1, R3HDM4, PQBP1, ENTREP3, SLC29A1, LINS1, HNRNPAB, APH1A, DIP2A, SLC25A29, WHR1, WASF1, METTL13, KIAA0319, ENPP2, MEGF8, ADNP, ACYP1, NPC1L1, DEF8, NCOR2, COL27A1, ELOC, LIAS, TRIM26, NFKBIE, RALGAPA1, CEP164, ZKSCAN3, ZNF76, RIMS2, STAP2, LCA5L, DGUOK, NMNAT3, PPP4R3B, RASA4, HAL, CFC1, DDHD1, CRTC1, REXO1, HAP1, CENPO, SCPEP1, MYL6, SPAG16, NRXN1, ITPRIPL1, AVL9, AKIP1, QTRT2, DDR1, KATNIP, RAB34, WNK1, ADGRL2, SLC2A6, RPL7L1, NUMB, HEMK2, WARS1, ANO5, CADM1, VEZT, SPAG9, LIPE, RANBP17, ZNF559, SPATS2L, STRN3, DAPL1, SPOUT1, MXRA7, THYN1, GFM2, MICOS10-NBL1, RPAP3, HPS4, POMZP3, TMEM145, ZNF875, DPH7, ANKRD6, TPM1, NCOA7, PLSCR3, SLC29A2, UBE2Q2, AFMID, HROB, RDH11, PLAGL1, TRAPPC9, SDSL, SLC7A2, CD6, ZNF142, BRD8, SLC10A7, RAB11FIP4, BRF1, ATG7, CAMTA1, FCGRT, MRS2, PIGO, INIP, TMC4, OCIAD2, CDHR5, HSD17B14, TMPO, CAPN15, EXOC1, ZNF266, MYT1, SUGP2, GGCT, ICMT, ATP6V0A1, PBRM1, RALY, BMAL1, EPS8L3, DROSHA, FASTKD4, GALE, ABI2, FTCD, NFIX, NDUFC1, MGST3, GAS2L3, UBP1, TRIM46, WIZ, SECISBP2, EIF3K, CACNB1, AKR1A1, ZNF783, LRRCC1, KIAA1191, ADCY8, MTMR14, PDE6D, KDSR, GATAD2A, DUS4L, MYBL1, MICAL1, ZNF134, ARL14EP, ARHGEF2, C20orf96, EPB41, MAIP1, POLDIP3, PIK3IP1, SLC35E2B, ARFGAP2, MGAT5B, POLL, GAK, ISOC2, CRELD1, DRG2, TBC1D14, RAP1GAP, AHDC1, EDA, CRYZ, CAND2, ANKS3, FKBP14, MARK3, HARS2, KIFC3, SEZ6L2, RNF34, CCNT1, NAXD, CIB2, FLAD1, SLC8B1, OSBP2, L3MBTL2, ARHGAP17, PELI3, STARD4, CHD1L, NARF, EAF2, PWWP2A, SS18, LTBP4, PCK2, CEP43, ASPH, DENND2B, SMARCC2, WDR90, NINL, ARHGEF39, SPEG, GLS, ERC1, SCMH1, HIRIP3, CEP41, MEAF6, GGCX, OAZ3, NAGK, PRUNE1, TMEM126B, CCDC28B, BACE1, ZNF334, MPRIP, RAB25, BCAR1, CIZ1, HMMR, OGFOD3, ATP5MJ, TMEM25, PTPN23, HJURP, LSM14B, ZKSCAN7, SETDB2, BIN1, HNRNPA2B1, OSBPL7, AOPEP, IKBKB, LCORL, ALDH4A1, ZNF91, MICAL3, KDM4C, RFC2, NAB2, GBA2, TUSC3, DTNBP1, DNM1L, FIGN, PLEKHA6, NLE1, ETV4, PRRC2C, EMC1, SRSF6, FANCB, STX16, WDR27, CEP162, EDIL3, OSCP1, AIFM2, ITGB3BP, TMEM79, KDM6A, MED31, TASOR2, AP3B2, ENOPH1, CACNA1G, CAMSAP3, TMEM120A, EXOSC2, PTPRK, VRK3, RDM1, PYCR1, PICALM, RHBDL3, GPRC5C, DMTF1, KCNH6, ZGRF1, CCM2L, PRR3, TCEA3, NSD2, TM7SF3, LENG8, PTER, PAM, SCAMP3, SH3BP1, PPP1R1A, RERE, NAPG, PIKFYVE, HMGN5, CACFD1, DCTN1, EDEM2, PRDX5, SH3YL1, RHOT1, SLC39A5, TP53INP1, GALNS, POMT2, CNOT8, CTBP2, POLI, ZNF584, LRRC36, COX20, DEPDC5, ITIH1, UAP1L1, CASR, ADGRG2, RPUSD3, SAMD3, CENPU, PC, LTBR, PYM1, FIS1, TEPSIN, RNPEP, HSD11B1L, ANLN, FBH1, RWDD3, CEP44, ZNF207, PPM1K, CACNA1C, PABPC4, MCFD2, HIKESHI, DLG1, SREBF2, NHERF4, MCRS1, MGA, KIF13A, BID, CCDC50, DPCD, SERP2, SLC35D4, SPATA20, JAKMIP1, AKAP9, DDC, ZNF655, SLAIN1, GOLGA8B, CENPV, ZNF34, PLD3, TOM1L2, MAGOH, ELOVL7, ENDOV, INSR, ATP13A2, DERL2, KAT6B, CELF4, C1orf52, ZDHHC16, SF1, CRIM1, TANGO2, CHDH, FGFR1OP2, STOML1, SPRED2, CEACAM1, HFM1, DNM2, PDCD2L, MTHFSD, FNBP4, PPOX, METTL6, FRMD8, RBM6, SETD5, PARL, DNASE1L1, INTS14, HMGB1, RHPN1, POFUT2, BICRA, DUSP16, TRPM2, SHROOM2, COL22A1, ZNF606, VEGFB, OGDHL, TAF1D, NPHP4, GPC2, UNK, PBX1, TRO, MCRIP2, IFT122, MATCAP1, SLC26A11, CCDC85C, R3HDM2, KTN1, ZNF641, PPIE, SCARB1, CDC42BPB, HMGN1, RASGRF1, LMO7, TEX261, STRA6, ZNF516, GPD1L, AKR1E2, TBCEL, AGPAT2, CIDEB, ESPN, ZDHHC7, LARP1B, MCOLN3, POLM, METTL26, SIX4, ZNF506, MYO3A, GIT2, OCA2, SLC22A4, SMARCA1, EPB41L3, IRF3, IQCK, ABHD16A, DMAC2, ERBB2, TUT7, MED30, C5orf63, INO80E, MINDY1, PHKA2, MYH14, AGFG2, PLPP1, CD200, CENPE, NAT1, EPB41L1, AKAP17A, CTNND1, UBE2J2, CTPS1, POMT1, SLC41A3, CDK2, TTLL3, ZNF789, RAB17, AFTPH, ARHGEF40, SLC35F6, MON1A, ARHGEF12, USP40, MAPK3, TNFRSF11A, RNF8, TAF1, PRPF3, MRPS15, GABBR1, NNAT, RUSF1, IRF6, DDX11, CENPS-CORT, MFF, STARD10, FGGY, RNASEH2B, ACAA1, PRKX, ARFRP1, SCAP, NIPA1, SNTG2, ZNF692, BCS1L, ZFAND4, MED16, FLNB, DLST, GCLC, NMRK1, RGS7, PLOD2, AKT1, PUM1, KIAA1586, NSUN4, TMEM44, ATL1, DMXL1, RWDD1, FDPS, TMEM218, ABHD2, THUMPD2, TMCO4, PILRB, APEH, USP34, DCP1A, VPS53, PLXNB2, TBL1XR1, SAC3D1, GIT1, TAF1C, DAPK1, ACSF3, CDC42BPA, VDAC3, CDH16, ALOX5, TSLIG1, PLSCR1, ELAVL4, TRIP11, ATG16L2, TUBB6, PPHLN1, TMEM116, ENTPD6, ZNF518A, FNTB, PTPRN2, HGD, C1RL, NT5E, PM20D1, CIRBP, TSPAN32, CYRIB, EXOC7, ANKRD53, SHISAL2B, TSEN15, RNF185, BTBD3, ZNF883, CFAP410, ZNF850, ACTR1A, INO80C, PUM2, OSBPL9, ERBIN, TOP6BL, BRPF3, ZNF74, KCTD3, TPGS2, TBC1D25, DHX35, RTN2, ASPHD1, DNAJA3, CHPT1, CDKL3, METTL25B, NRXN2, HM13, DAGLA, PAK4, NAP1L4, PPIP5K2, MGRN1, ATG13, IRF1, ATP11A, SEMA6C, PEX19, YIF1A, SH3GLB2, NFE2L1, SLC30A8, TRIT1, TRAPPC2, EED, PTH2R, TMEM120B, IAH1, SYP, GATB, PHLDB1, TERF1, AFG1L, ILDR2, ZIK1, UBN1, ILDR1, AMDHD2, THTPA, CREB1, EXOSC1, TMEM175, DNAJC4, RNF144A, PLEKHA5, LRRC63, VAV2, ZCWPW1, PHACTR4, SLC25A23, CHTF8, PFKM, EXOSC8, SYNRG, FAM120C, FAM13B, MBD1, CHRM3, ZNF263, MPND, SLC7A9, REXO5, ALG2, CMTM7, RBIS, SYNGR2, SLC16A2, RGS5, MINK1, SGSM3, RRBP1, AAMDC, HDAC11, UROS, POLR2E, BTN2A1, POLR1A, LRSAM1, SERPINB6, BRSK2, NADSYN1, IQGAP3, HESX1, SLC25A19, SORBS2, TUBD1, SRSF4, TARDBP, IRAK4, MARK2, ARHGAP12, CTNND2, MACROH2A1, NUMBL, TMUB2, ZDHHC6, SMC4, PROSER3, BICDL1, TDRD5, ZNF44, BOK, NBEAL2, PAQR6, NRSN2, NUP58, CREM, DENND6A, PBX3, SLCO5A1, SLX4IP, ZNF267, RNLS, AXIN1, GREB1, DNMT3B, CTC1, RFC1, ZFYVE19, CSPP1, AP1G2, CENPK, SYCE2, MMAB, KIF19, STRADA, UBXN11, DNAJC27, TOP3B, MYO9A, LEPROT, RPS9, KHK, PPP6R2, NHLRC3, SPIN3, UQCC1, ST3GAL6, NPIPA1, RAB36, CCDC24, PHYKPL, UCHL5, RSRP1, RHBDD1, SIDT2, CAMTA2, GK, ZNF611, MYO19, PCNT, CFAP68, LRP8, SLC30A6, SLMAP, ATP5MK, RGL2, ROBO1, ZHX1, SMAD4, CSAG1, PNISR, NCKAP1, PRKCD, DCAF17, NIPA2, GPR143, SIPA1L1, LSM14A, TP53BP1, PITPNB, RHOQ, OSBPL8, FER1L5, QTMAN, CACNA2D1, CCDC150, ST18, NDUFS1, ZNF326, GLMP, ANKRD11, PIF1, REPS1, ENKD1, KLHL12, SLC35G1, OCEL1, THAP8, DHRS13, BAG6, GALNT14, KIF21A, RNF38, FLOT2, SLC46A1, MOCS1, MFSD12, DCAF16, CCP110, MFGE8, FAHD2A, LRRFIP2, TCTN1, SIGIRR, ZNF519, CSTPP1, BCAT2, PLA2G12A, DTNB, EIF2AK2, DBT, DDX31, PIGN, SUCLG2, TANK, ACAD10, LIN7B, TECPR2, COQ9, SYNE2, ECHDC2, PTK2, TRMT10B, ELMOD3, SYNJ1, NSMF, FAM76B, ZNF264, CARD8, PTPRN, DENND1A, CHID1, EXOSC3, NDST1, SLC1A1, MVK, SFSWAP, CAPRIN2, DIP2B, MRPL9, ZNF93, C4orf33, FAM111A, GPR137C, FKBP7, SKA2, CLCC1, SEZ6L, IL17RA, MICU3, DTX3, YY1AP1, RESF1, DPY19L2, TUBGCP6, C21orf58, IFNLR1, PCBP3, TMEM219, PTPMT1, ATG9A, MGAM, DOCK7, GUK1, SLFN13, CD44, ADCK1, MPPE1, LETMD1, AGAP3, ASXL1, TMEM106C, TRAF3, PHF3, ING4, MAP4K4, ASCC2, CYB561D1, FBXO32, SLC37A1, LIMK2, OGG1, MBNL1, SLC3A2, EPS15L1, TNKS, LRRC23, PARP4, LUC7L, NISCH, ESAM, PML, SHMT1, MPI, ABLIM2

Column: LSA-2020-00825_TableS7.docx-0-Gene
Genes (9): LMO7, ITGB3BP, RBM6, BCAR1, CDK2, GLIS3, ACTB, STARD10, CENPO

Column: LSA-2020-00825_TableS2.xls-Suppl_Table_S2-Gene_symbol
Genes (96): SOX6, GREB1L, KITLG, RTP5, RIMS4, ANTXR1, ARK2C, CYP1A1, BBS12, SLC67A1, SLC15A1, CXCL11, STC2, CHODL, C1RL, GPR137C, TGFA, MRPS27, CHRDL1, MMP2, SULF1, SRSF6, LIN28B, LHX4, C11orf87, NTNG2, ACADM, ZCCHC24, TRPM5, GULP1, MYB, TNP1, PRNP, SLC35F1, ADGRG4, CREG1, MTLN, LGI2, MATN2, GJC1, SLC9A2, GRM2, GALNT5, PLIN5, KCNK10, GFRA2, SLC6A4, RPLP0, NEDD4, TCF4, ZNF695, AQP3, GARIN1A, ERBB3, RAB2B, SCN3A, LRRTM1, ST3GAL5, ZBTB16, SLC17A1, PSTPIP1, AFF3, SHISA6, VGLL3, IGFBP5, ADAMTS5, RHOBTB1, SYT2, SAR1B, POU6F2, LMO3, BNC2, BNIP3L, SLC10A3, HRH2, ZNF738, MAMLD1, GYG1, LMX1B, C2CD4A, CCDC154, TBC1D5, PYURF, SERTM2, ERMN, SYNPR, FAXDC2, SFTPA1, FBXO2, GREM1, ZNF519, ZCCHC12, TBX2, ACTR6, PAX4, RPL7
